Paper: PMC7247270
Source: Rummagene, which extracts columns of genes from supplementary tables. Genes are given as human symbols even where the study used another organism, and not in the table's order.

Column: 12935_2020_1264_MOESM1_ESM.docx-0-Unnamed_0
Caption: Scientific, Waltham, MA, USA to extract total RNA from tissue samples and Agilent Bioanalyzer 2**1**  Additional file 1: Table S1. Primer sequence of genes in qRT-PCR
Genes (9): DCN FBP2 GYS2 GLCE GMPPB PAM B3GALT6 LCT CAPN5
